Gene lists read by software from the paper's tables and supplementary files (Rummagene). Names were converted to human gene symbols, whatever the organism studied; row order is not kept.

Genes (273): PUS7L, REDIC1, MCM9, CCNH, RBM20, G3BP1, COL5A2, CDH18, PTPN13, LIN28B, EPHA7, ANKH, CCDC50, USP44, LRRCC1, ATP9B, FAS, ZSWIM2, FGF5, NR3C1, NBPF9, FBXL17, SYT15, ADGRG6, WDR75, TMEM117, REEP3, TFAP2A, WIPF3, ARID1B, RASA1, CHSY3, SLC6A15, CLN6, ARID5B, FOXA1, NRG2, GLIS1, NUDCD2, CDIN1, CUBN, BCHE, ZFYVE16, TBC1D5, SLC25A21, PLSCR5, CETN3, ZFHX4, FBXO8, DNAJC12, BAZ2B, SCN1A, SKAP1, ANK3, ZNF608, CPXCR1, DST, METAP1D, SESN1, ARHGAP21, COMMD3-BMI1, IGIP, COMMD3, JARID2, AFF1, PAM, PCDH18, TCHH, TWF1, PDE4D, PKD2L2, FAM174A, RNF217, WASL, CHD2, ANKRD18B, ASF1A, SERF1A, SEMA3A, EPHA3, ADAMTS16, MGAT2, SNF8, CPED1, NIPBL, RHOBTB3, HDAC9, CCDC54, GTF2H2C_2, CA4, NCOA2, HACD1, PBX1, DSC3, DPH6, RBMS3, LRIG3, PTEN, ITGA1, LRRIQ1, CDKN2C, HNRNPA3, ELF1, RPIA, BMPR2, KIAA0586, PURA, NKAIN2, SLC25A27, METTL4, VRK2, MBNL1, SI, NR2F1, NR2F2, MINDY3, STK17B, KCTD2, MCTP2, ATP6V1G3, SMN1, EPC1, SIM1, RNF43, PPP5C, ELL2, ZFPM2, TBX18, FAF1, SENP6, INO80D, RNLS, TRPC4, ARRDC3, KLHL1, ARL5B, TRDMT1, PEX2, ZNRF2, ZMYND11, DYRK1B, COBLL1, EDIL3, USP25, ARL6, KLLN, PRR15, TLE4, EYA4, ADGRL2, GMDS, ERBB4, SYK, ST8SIA4, BPTF, FAM241A, TFEC, NFIB, TRDN, SOCS6, PPP3CC, GPD2, LAMA2, CCDC7, C1QTNF3, KLRC2, CHD9, PTPRC, EBLN1, JAKMIP2, GOLPH3, TYRP1, GDI2, BMI1, ATF7, NUDT12, ARB2A, HNRNPU, CEP44, FRZB, BMPR1B, SYDE2, KBTBD2, CCDC178, IFNE, ZC3H6, HMGCLL1, LURAP1L, PPM1D, H2BC11, SLC38A11, SERBP1, MLLT10, KCNRG, UTS2B, SPATA9, GPR19, PDGFC, PITX2, GIN1, MAT2B, NCOA7, DNAJC1, HOXB2, HGF, MECOM, PRP4K, PITRM1, WDR7, DENND1B, VMP1, FOXC1, SPAG6, SAMD13, GULP1, RNF145, UFM1, TMPO, PCDH7, CDKN2B, NR1H4, RADX, NEK7, PTER, OSTN, ZCCHC8, NUTM2D, TFPI, KICS2, NFE2L2, BMP5, BDP1, MPP7, HOXB1, DUSP16, KLHL14, CACNB2, MIER1, MTAP, LIPK, PRKACB, PCDH9, FAM171A1, KAT6B, NIBAN1, ALX1, PRSS3, CSRNP3, CDKN2A, SMG9, TANC1, GLRX2, SEMA3D, SKIDA1, TPD52L1, ARID2, PCNX4, NOL6, PLOD2, ACTA2, CDKN1B, MEIS1, EFNA5, MEF2C, LRP1B, ERRFI1, RFESD, GATA3, TIMM9, PPARG, LIPN, NEBL, JMJD1C
Column: 41467_2018_4462_MOESM7_ESM.xlsx-2-Unnamed_11
Caption: Peak annotation identified ectopic binding of SETBP1-G870S to **2**  Supplementary Data 2

Genes (47): PPP3CC, LAMA2, MEF2C, SLC38A11, COBLL1, CDKN2C, MECOM, PDE4D, TRDN, ATP6V1G3, RHOBTB3, CDKN2A, BMI1, LRRIQ1, ALX1, PTEN, VMP1, KLHL1, RNF217, ZSWIM2, ARRDC3, PRKACB, RBMS3, DST, HGF, CDKN1B, DNAJC1, FBXO8, BMPR1B, TFPI, MGAT2, SYDE2, METAP1D, TRDMT1, PCDH7, ANK3, NR2F1, SPAG6, NFE2L2, EDIL3, RBM20, BMP5, PTPRC, BAZ2B, ZFYVE16, MINDY3, COMMD3
Column: 41467_2018_4462_MOESM10_ESM.xlsx-5-Supplementary_Data_5_Differentially_expressed_genes_characterized_by_increase_in_H3K4me2_and_H3K9ac_marks
Caption: being part of a nucleosome-remodeling complex involved in transcriptional activation (Fig. 3d; Supplementary Data **5**)  Supplementary Data 5

Genes (23): WIPI1, DHRS1, FKBP15, RSU1, MFF, TYMS, KDM1B, BUB1, STIL, NAGK, GINS4, HAUS1, TPI1, CIT, GMNN, KIF20A, HMOX1, ATP5IF1, CD63, CDC25C, CDKN3, ME2, TSPAN13
Column: 41467_2018_4462_MOESM15_ESM.xlsx-10-Supplementary_Data_10_MECOM_target_genes_involved_in_hematopoietic_stem-cell_proliferation_and_myeloid_differentiation
Caption: number of genes involved in hematopoietic stem cell proliferation and myeloid differentiation (Supplementary Data **10**)  Supplementary Data 10

Genes (2217): MGAT2, PCGF5, VCF2, FRK, ZNF681, LMCD1, INO80D, CFAP119, VSTM4, SETBP1, NGRN, HMG20B, SEC23B, TFCP2L1, RAI14, MINDY1, CDH3, ZNF185, RIPK2, SMO, DENND1C, GRB14, PDGFC, IFT52, RAB30, CCDC183, EXOSC8, MCL1, SOS2, CHD2, PRKAR2B, SCN3A, POLD2, RNF122, ATP6V1B1, LONRF2, FAM174B, EIF4E2, NRN1, ATAT1, ABTB3, EPB41L1, EMX1, TCEANC, RIMS4, PMEPA1, HTR7, COBLL1, FRRS1, GSDMB, MID1, PRKCSH, PTPN21, NTF3, RTN4RL2, GNG4, FGD6, DNAH11, REEP4, ZNF607, CEBPG, DHTKD1, TAL1, GTF2F2, COL4A2, HLA-B, FRMPD4, KLF5, FSTL4, GGA3, SLC25A44, RBM39, TMEM179, AGTPBP1, MASTL, PDE4B, GNL3L, B3GAT1, DMRTA1, PARD6B, ADGRB1, ATP5F1A, HDLBP, TWIST2, FTSJ3, ARHGEF26, ITGA6, DPYSL2, CPNE3, DLL1, FMR1, RPL10, SLC25A23, GPR75, CYP26A1, SRSF6, UQCC3, FARP1, LAMA3, ADAP2, ARID5B, ST8SIA4, PTER, CDH4, RNF144B, BAIAP2L1, GOSR2, TBXT, CYP2S1, RNF187, UBE2Z, NELFCD, CRYZL1, DISP1, NDRG3, NRP1, SAR1B, HERPUD1, XPOT, ST6GALNAC3, MOXD1, COL4A1, ZNF677, ZNF516, UNC13A, ALDH5A1, LASP1, ATOX1, AFF3, SIPA1, MCUB, HSPA14, ARHGAP19, HMGXB3, SEMA3F, MINDY3, GALNT12, MECP2, BMI1, MDN1, KDM2A, SLC36A1, ITGAV, HOXD4, FAM149A, ABCB10, KCNJ2, BORCS5, FBLIM1, SLC60A2, CRNKL1, POLR1B, PREX2, EN2, VARS2, MBOAT2, ESRRB, ARRDC4, SAMTOR, SYTL1, CRISPLD1, UNC13D, EDIL3, ASXL3, HYCC2, LTB4R2, DCLRE1C, PLEK2, POPDC1, TEX264, PAPSS2, PLPP3, MZT1, PSME2, ZBTB21, MEGF11, ZNF300, BAG4, PAX5, HR, CSNK1A1, NDUFA2, FERMT3, PCCA, UBAP2, EMX2, POU4F1, ZMIZ2, RALGDS, CPE, PPDPF, SH3BGR, DNAJC1, BNIP3, MNX1, CDADC1, PPP1R1A, TIMM44, CHMP1B, RGS10, ITGB1, KPNA6, ALX4, TTC7B, FDFT1, ADAM23, TOP3B, TMEM74B, MIDN, HDDC2, MTHFD1L, SPATA6, UBE2E1, NUP85, WASHC2C, SPTBN4, HSD17B10, EPB41L5, ORMDL2, TMEM70, NRXN2, LSM11, AGAP3, DLX5, ARMH4, HSPA1B, RPN2, SH3GL1, RTTN, KLF7, CCDC178, GLMP, DHX16, ORC3, FGF9, FAM3A, CLYBL, ABAT, SMIM10L2A, ZNF582, KRT15, MMD, MACF1, FAM32A, VRK1, SERTAD1, NHS, WDR55, LRIG1, HTR6, IGFBPL1, GALNT14, KMT2D, CBLL1, CIBAR1, FAM131B, ZNF711, CNPY1, PYGL, KIAA1549, NCOA6, CCDC50, EPHA8, SLC39A6, RAP1GAP, ZSCAN26, HSPA13, SDC4, GATA4, DAB2IP, RHOB, PCDH9, PBLD, AK7, POFUT3, USP32, SERPINF1, NKAP, POLR3F, SAPCD2, EFEMP1, GINS1, POLG2, BRD8, STXBP5L, PFDN4, GEMIN8, COL6A1, NDUFS1, SGCB, SRD5A3, LRP8, PCIF1, SKIC2, ENTPD6, GFM2, MTM1, TUBGCP3, TTLL4, IL4R, CNOT7, DBI, TP53I11, ARHGAP42, PLXNA1, EGLN1, TMEM100, SGK3, PBXIP1, CMAS, KBTBD6, YBX3, MYO1C, SOWAHB, RNF5, RIPPLY3, TIMM23B, NXT1, SYNGAP1, SEMA6C, MEOX1, TLN1, TNS1, BEND7, CAMK2N1, CSRP2, RSL1D1, SCIN, GOLGA7B, SIRT7, SORBS2, MRPL39, GLYATL2, PI4K2B, ATG9A, RBMS3, SLC12A6, ACOX1, TFDP1, GLIS3, MED13, RPS6KA5, SEPHS2, STAT4, MXI1, ITPRID2, TDRD3, MYOM2, PROSER2, SRPK2, ADNP, SNX33, OGFR, ATAD3B, ENOSF1, GSC, KBTBD11, PIGT, MBNL1, BEX1, RADX, PMP22, GSR, SLC25A15, ZBTB10, YBX2, GDF9, SHISA3, VCF1, IRF5, WASHC2A, SUMO1, BCORL1, ABCC8, ARHGAP31, AKR1B1, LONRF1, ZSCAN23, BET1, ZMYND8, ERCC6, DAGLB, STAT3, PLD6, DNAJB12, CCDC137, SOCS4, TIMM23, VWA8, BASP1, IFRD1, DDX39B, CASP8, C8orf88, GPRC5B, UBR4, HSPA1A, PRAME, C19orf44, ZNF700, CCN3, AGAP6, TAOK2, MIS18A, MBNL2, WDR45, POLR3G, RPS10, ATP7A, SLC38A12, PTP4A1, TRAK2, ADAMTS9, RFX6, CAV1, STAT1, PSMD1, TGFB1I1, TMEM108, MRGBP, CCAR1, WDR35, ARMC10, PLPP4, ARPC2, RHPN2, DPYSL4, SPTSSB, SDC2, PLXNA4, C1QBP, SLC19A3, ACAD8, CUL4A, UBE2C, EXOSC4, STK24, H2AZ2, DYNC2LI1, LHX1, ANK3, MAMLD1, HDAC9, SMAD4, ZNF682, SF3A2, FAM120C, GTPBP4, PDE5A, NIPSNAP2, STAMBPL1, GPM6B, CDKN2A, TRAPPC9, PDPN, SGCE, SMARCA4, MTERF3, NOS2, IL18BP, UBR5, MRPS31, JAG1, TBC1D4, RPS20, APLP1, RNASEH2B, ESD, UTS2B, ABCD2, KCNK15, GOLPH3L, ST6GAL1, SCN3B, RNF217, PARP3, TSPAN18, TPMT, ZNF486, LPAR3, UBL4A, TRIM52, PRSS23, PDZD4, KPNA2, DMXL1, PDE8B, ANK1, NUDT5, UBR3, PPP4R4, LOX, OLIG1, ASPH, CFDP1, ASTN1, SPOCK1, REEP3, SEMA3A, PAXX, HERC4, SLCO4A1, MICU3, SLC35E1, RPS6KC1, HARS1, SLC68A1, HEMK2, NEBL, CYP27A1, KIT, PUDP, IFT57, GIPR, FAM171B, NEMP2, ADGRA2, CAMK2B, RBBP9, PSMG2, FCHSD1, COLGALT1, HSBP1L1, CASP10, TMEM43, TPCN2, ARHGAP18, SLC25A32, NEIL2, HNRNPA1L3, CARMIL3, SERPINB9, TMC5, BMPR2, PEG10, HMGB3, ANP32B, TRIM24, SPATA31H1, CEP41, TMTC4, VSX1, PHEX, MAN2B1, BMP6, AP5Z1, ZKSCAN1, GPAT3, STAU2, UTP14C, SLC24A4, TTI1, TUBB4A, ARHGAP28, HTRA1, ZNF503, ZNF22, SUPT4H1, TNS3, CCNQ, FUNDC2, CCDC138, DLEC1, TMEM168, TSN, ELAVL1, NPTXR, GBA1, ADGRG2, MAPK8, DCLK1, ZDHHC2, CRTAC1, GALNT5, PPARGC1A, MICU1, TNFRSF19, MRPS16, PIR, LGALS8, CD72, CLCN6, ADGRF3, RALGAPB, GPR180, NPR1, TXNL4A, DMPK, LHPP, S100A4, ZNF610, TP53, FAT3, KIAA1958, MMP15, AIFM2, ATP8A2, CPNE1, CHDH, NSMCE1, SUCLA2, ITPA, CFI, GRID1, DLX2, CIRBP, CRMP1, INSYN1, SHC1, TAPBPL, PPP4R3A, ARL2BP, BSN, AP3B2, GPT2, TGFA, SMIM43, EYA2, BIVM, TSC22D3, NUFIP1, STS, KANSL1L, NEU1, SPAG1, MARVELD1, RIDA, PTPRC, MSRB3, TMEM229B, POU3F2, ZNF587B, GDNF, POLR2D, FBLN5, GARS1, EPHB2, MAP3K9, UBXN1, RTN4RL1, DEXI, LYPD1, ZNF433, BAZ2B, SPRYD7, SMARCE1, CRTAP, ANKIB1, CPLX2, SLC40A1, COL24A1, ZNF823, CCNT1, OXLD1, RTKN2, GPHRA, GSS, TTBK2, B4GALT5, TTN, TRIB1, MGAT1, NREP, GPRC5C, RMDN1, HM13, WNT8B, TRAPPC8, TRIQK, MIMS2, ACADSB, TMEM178A, FBXO44, KAT14, FAT2, MXRA8, CDH1, AFF2, CCNE2, DARS2, ETV1, STK36, LPL, SERINC3, BEND4, MRPL15, EGFLAM, SLC12A7, NAMPT, TGIF2, SAP30BP, KLHL1, ARL5B, FGF5, RAB22A, PIP4K2A, AAK1, FBXO41, WFDC2, TMEM178B, ALKAL1, ACE2, FARP2, TRAF3, VAPB, LAMA2, MBD6, EIF2S2, NMT2, CAV2, PLCD4, CSRP1, CHST9, CEP192, COL5A2, HELZ, YOD1, LILRA6, TPGS2, SLC24A2, SLC6A9, STK3, PITRM1, FAM216A, GLA, GNAO1, FAM50B, STARD13, NUPR1, LPGAT1, TM7SF2, TAGLN, TNIK, PAX7, VPS11, ITM2B, COL27A1, KIAA0513, KCNG1, APOE, ELP2, ARRDC3, SNAPC4, GGA1, TRPC4AP, SLAIN1, RUNX3, NKAIN1, GSTT2B, TIMM8B, FOXO1, MTCL2, CTNS, LGR5, DUSP9, ANKRD12, VMA21, COG6, ECD, POU3F1, GGH, SLCO4C1, MYT1, ATG2A, IGF2R, CHCHD3, FSCN1, VLDLR, HMGN2, AFAP1L2, PBK, DNAJC12, SNAPC5, MIB1, RBM20, PPT2, ZFPM2, GP1BA, MYO10, CA5B, PITX2, RFLNB, KCTD9, SLC6A16, ERLIN2, YWHAZ, BAALC, MAPK11, MED4, KCTD12, GDF7, DENND5B, NCKAP1L, RALY, CXCL12, ATP6V0E1, IDI1, NGEF, PRRT1, EOLA1, HOXC4, WNT5A, MGLL, WIF1, SOX21, AMDHD2, IFT38, NPLOC4, MYC, PHF21B, GRIP2, TMEM45B, FBXW4, ZNF443, GPC6, NCKAP5L, TASOR2, SERHL2, SLC1A2, TOMM34, ZNF557, ZNF423, TSPAN15, ICAM5, WNK4, TCFL5, PNMA2, CLIC5, PAX1, CHML, MVB12B, ALDH1A3, EPB41L3, PIGU, ZNF703, ARL17B, CA12, PTPRU, SCUBE1, ADD2, PDK4, PTPRE, BCAP29, SUPT20H, PFKFB2, FUOM, EMILIN3, EHBP1, GNL3, KLHL3, HACD1, WIPF1, EIF1AX, CTPS2, PTPRB, COL26A1, ZNF91, DOK3, LSM4, IPMK, H2AC6, IFIH1, RETREG1, SKIDA1, SLC35B2, TAFA5, COL18A1, ZC3H10, RB1, PRDX2, CEP44, PTDSS1, UNC5B, SEC61A2, PLXNA2, CR1L, LRRC37A2, DNHD1, IFNGR2, ZNF133, RPRD1B, HOXC13, ZNF468, MTHFD2, PFDN1, LIG3, PPP1R37, CD37, TAF3, ZMYND11, TRIB3, TRMT9B, ORC5, COL2A1, CCN2, PRRG1, ADCK2, HECW1, DMAC2, KBTBD7, MRTFA, FOXN4, SCN2A, MFHAS1, NAA40, RGS7, NDC80, SLC35D4, MXD1, FER, FZD5, MYL12A, FBXO25, SLC4A5, AFG3L2, PFKP, RGMA, RNF44, CDKN2C, RNF25, TNFRSF12A, EPN1, SYPL1, CAPZA2, NAV2, SEMA3D, ERGIC2, SNRNP70, APLN, PCDH19, SLC39A14, AKIRIN2, WDR75, TP53RK, TDP1, TTLL7, VWA2, H2BC12, TMEM69, CARM1, GAREM1, WDR86, CCDC47, FKBP10, ZFYVE16, LRRC59, STX16, KCNB1, VPS37A, KIAA1549L, SUV39H2, OTUD7B, SLC25A37, PNKD, SMAD9, CRB3, EGFR, FADS2, KNDC1, KANK3, CCDC177, TMEM132B, CACNA2D3, BNIP3L, NKX1-2, ANAPC1, ZNF785, GOLIM4, SYNCRIP, THBD, NPB, SLCO3A1, DLX6, SUPT5H, RBP5, NABP1, STAT6, LBHD1, PCSK7, SYT6, SLIT3, ZNF441, CANT1, SNX11, L3MBTL1, SAP30L, PLCG1, FXYD6, GDAP1, EEIG2, UBXN8, CTTNBP2, RAB8A, MTFR1, FAM219A, IRAK1, RPL18A, MTOR, CACNB4, COL4A5, RSL24D1, SLC39A7, PLLP, RXRA, PPP2R2C, JMJD1C, CCND2, AHNAK2, LONP1, BLNK, WDR18, LEPR, ZNF816, PABPC1, ZMAT2, CPED1, ZBED6, LACTB2, EMP2, PLEKHM1, GJB2, OAT, LIF, PDZRN3, PAX2, LIPK, RRM2B, DESI1, ZFP64, SAMD8, RALBP1, CTC1, ZRANB1, PTPDC1, OLFM1, C2CD2, BAG6, ARFGEF1, NIBAN1, ST7, BCL11A, NEB, TVP23C, MAP3K2, TRMT2A, SLC7A11, DNAJB2, KIFBP, ZNF197, ME2, RNF128, SRGAP1, TMEM167A, KPNA3, ODAD2, PPP1R3B, SPHK1, TLR1, LTK, UNC5A, IMPACT, TPD52, SHOC2, NSUN6, CADPS, ASAP2, DMTN, COL25A1, ZC3H8, ZNF888, SFRP2, RECQL5, HLA-DPB1, OGFRL1, DIAPH1, RBM38, BORCS8, ENPP1, ANKRD46, OR51E2, TIMM21, IGF2BP1, THOC1, SIRAL2, DIS3, MICB, MAP2K4, RUMY1, EPC1, ZDHHC22, ZNF275, CXCL6, CEP131, TRRAP, CEMP1, ZC2HC1A, URGCP, MFAP3, SH3BGRL3, CDC123, STON1, BOC, UBAC2, THAP5, UPRT, UBR1, TMEM245, SARAF, HBEGF, DLC1, GK, AGAP4, EDA, PLPBP, DXO, SLC1A4, OPTN, DNMT3B, TERF1, SLC4A8, UQCC1, TRIM13, MBD5, VGLL2, GNAZ, RAB2A, DOCK6, KLF4, CREG2, GOLGA5, ZNF277, PANK3, RPRM, FRS2, PFN2, H1-2, RAB11FIP4, DUS4L, PGPEP1, GRB10, ALX1, TESC, TMEM68, OBI1, EOLA2, SERINC4, PGK1, ATXN1L, FLI1, YWHAB, BHLHE41, MTF1, NOP9, NRARP, DSG2, LMO2, WSCD1, ZIC5, ADGRL2, LOC124900286, SLC25A16, H3C6, ZNF793, CKAP2, MAP1B, PROB1, COQ10B, IFI27L2, EIF4EBP1, NOS1, VAT1L, HAT1, TMOD2, RIOK3, MAP3K3, ZNF44, PIH1D1, CEBPZOS, ACBD7, PLSCR4, YARS1, UAP1L1, DRC2, ADA, MND1, RFFL, SOSTDC1, PTGER3, NCS1, TM9SF4, CDNF, USP5, MMP24, GTPBP3, FOXI3, CACNA1C, EGR1, GRIK3, RBMS2, PCK2, RAB9A, LRP11, YEATS4, CCHCR1, RPL17, IGF2, PIF1, GALNT18, SEMA6B, SHISA2, PODXL, PDCL3, COPS9, CCDC124, VIM, PARM1, GTF2F1, ATP9B, SPART, KLC1, ELP3, FASTKD1, NFIX, STUM, ADARB1, CBX1, DNAAF19, MAN2A1, INTS6L, CRAT, OAS3, CHST15, TPX2, PDE1B, MSL3, FAXDC2, KCNIP3, SYNE3, SORBS1, COMMD3, CCNYL1, SPRY2, ZNF136, RBMXL1, ZNF217, SYDE2, ME1, SLC9A6, PRPF18, TUNAR, KLHL41, CLVS1, SNF8, RBM19, SMARCD3, LCP1, ANXA2, ZIC2, ZWINT, ADGRB2, RCC1L, AGPAT5, DNM1, MCM7, SULF2, ENPEP, RAC2, MUC6, DPH6, PRELID3B, UQCRQ, NTM, ZNF257, CRYL1, CCND1, DBF4B, ZNF706, MYO6, FOXA2, SIM2, FSD1, HOXC6, SH2D5, NPDC1, IFFO2, CAMK2G, DLD, GUCY1A2, ZFTRAF1, LIMCH1, CSF1, RMI1, ACADVL, SCN4B, ZNF652, RGS16, LIN28B, MGAT3, SLC18A2, GMEB1, YES1, FOXK2, BMS1, C8orf34, VAV1, POGLUT3, SCART1, MARCHF8, PTPN6, PIBF1, BMPR1B, SLC16A14, HLA-DPA1, SLC38A10, TGDS, CLTC, AZIN1, CYFIP2, HEY2, ZNF471, NEDD4L, C1orf216, PRTFDC1, HOXC9, PLIN4, RAB36, SLU7, RAB39B, NPC1, KCTD3, CDC14A, ASNS, TRIM41, DTD1, CDX2, EGFL8, GCA, VMP1, ZNF8, EXOC7, GNS, GREB1L, ALDH2, SLC47A1, UBXN2B, SCML1, MYLIP, SLC6A8, TSC1, VEGFA, STC1, LDLR, TBX1, CASK, TAFAZZIN, TFPI, ERC2, FOXF1, HOXD10, USP6NL, PTGER4, LARP4B, LYN, IRX6, EPB41L4B, SYT16, ACSS1, SMIM8, GNL1, EFNB2, ANKRD50, CAMK4, TNFRSF10D, LUZP1, APP, SIDT2, FAM50A, TRIM37, LIPH, SULF1, NALF2, SS18, TTL, H4C9, RMC1, ETS1, HCN4, GJC1, ADGRG6, SYDE1, TMEM121, SEPTIN6, CDKN1B, KCNJ4, PLAGL1, ZNF791, CERS4, LRATD1, ANKRD33B, NECAB1, SCN5A, CALCOCO1, CSE1L, TOR1AIP2, LINGO1, MIP, KCNMA1, CD99L2, DAPK1, DPY19L4, WARS1, STAM, SORBS3, PDZD8, CCNH, ENPP2, POLR3A, RAI2, FSTL1, TULP4, ARHGAP29, KIN, TUBD1, MSS51, PCDHB5, KIF17, EPB41L2, UGGT1, IDS, RPL15, CBFA2T3, ILF3, STK32C, ZNF736, ZNF558, ZNF146, TMEM106B, TSC22D1, NAP1L2, TPP2, INTS10, ZFYVE1, NCK2, ADAMTS2, RPL30, DBN1, XRN2, OXR1, CTSZ, KIF5B, TPT1, TMEM163, CHGB, ZNF83, ACBD5, CDKN2B, RPSA, GNG2, SQSTM1, ALCAM, SRPX, ALKBH4, MALT1, EPHB1, XPO7, BCAP31, TRDN, CTNNBL1, RNF144A, PRKACB, RAB5B, PGM5, FOXF2, FAHD2A, NR2E1, BRINP2, TSPAN12, SSH3, CYTH2, ZSWIM5, SDC3, NMU, SOX11, RAP2A, DND1, IRGQ, SLC7A2, KCNH2, PCYT2, MCM5, SERPINE2, HIP1, FUT1, EFHD2, SRC, NAA20, EIF4EBP2, TMEM171, ADGRL1, LGI2, SLC6A11, PGBD5, TENM4, PHF20, SAR1A, LRP10, CDH24, MARVELD3, LIPT2, ZNF568, CETN2, PMPCB, OSER1, LZTS1, BRI3, ALDH1A2, NOVA2, LPIN3, COL17A1, FAM167A, EDA2R, SLC38A11, FAM149B1, AGO2, IBTK, CAMKK1, PHGDH, TMEM185A, DDAH2, PSAP, DOCK4, ADGRV1, CGREF1, PNCK, PADI2, NET1, GDI1, PPIA, PEX26, CABLES2, SOX7, ATP6AP1, APOM, CYP24A1, TET1, MTSS1, RAB18, PTX3, DST, EBF2, EMD, TPRG1L, MAPRE2, MAFG, SFRP5, RHOBTB3, TUBGCP6, LSM7, SLC10A5, CSTF1, WDR37, FASN, IER5, CABYR, RPE, EIF4E3, UBR7, PHYHD1, PKDCC, ECHDC2, PTPRS, RPIA, TAP1, CIDEB, RYR1, ACTA2, ADAMTS15, MCPH1, FKBP11, MCTS2, MTDH, VPS36, FZD6, RBM17, NR5A2, IFITM1, EBPL, ANKRD1, CST3, NSDHL, WDR7, FAM53C, AGAP9, CA8, CHD5, SLC35A4, CARS2, KCNA2, ARPC1A, FBXO32, CTBP2, NR2F1, ARHGEF7, RHOU, MAPK8IP2, STC2, PAMR1, COLEC12, ZKSCAN8, ANO8, IL18, MDGA1, EPHX2, DMBX1, TUSC3, CUL9, COL11A2, POU3F3, PCNX4, ZNF852, RHBDL3, ERC1, DEPTOR, TMEM132E, LRRN2, DNAJA1, SLC1A1, MPPED1, NDOR1, HSPB1, MPP1, CNN3, ZNF219, PKIA, SEPHS1, SLC25A12, NANP, ZCCHC2, PHACTR1, CLVS2, GPR39, ELAPOR2, ZSCAN9, CAPN13, OAF, GPR37, CD44, PROK2, ITPRIP, DDX23, NPTX1, SLC16A2, CYSTM1, TANC1, PCDHAC2, PIGX, SMAD2, PHC3, ARMC1, SIRPA, PGF, ATP6V1G3, GOLGA3, DIS3L2, MEF2C, ANTXR2, YIPF6, GDPGP1, REPS2, NECTIN4, FBXL18, CDH7, SRGAP3, ATN1, MEX3A, MET, KAZN, KIF26B, IL7, SLC2A13, SLC37A1, SUMO2, NDUFB3, UNK, FEZF1, TMEM184A, TOX3, MAP6, MED12, CACNB2, ZFYVE26, AP3M1, SPAG6, STXBP4, BZW1, CENPH, GABARAP, CHMP4C, RASA3, ATP6V1B2, CCDC88C, BORA, GATM, PPP1R16B, MYO1D, PTEN, WHR1, PPIL3, CDH23, FYN, DCXR, RAB24, STK11, RIT1, SLC30A7, PRKCH, DELE1, BCAS4, STX7, RFTN1, GNG7, LSM14B, VPS4B, SEC24C, ZNF808, GABRD, NXT2, PCDH7, ZNF701, LURAP1L, IRS2, PPP1R18, GSTM2, TGS1, NDUFAF6, SFMBT2, PITPNM3, ZNF337, NBN, MTERF4, TPD52L1, RRS1, NAPA, ABCB1, MCTP1, ZNF395, TSHZ3, REDIC1, ATG16L1, IRF3, SEMA3C, SPIN4, SLC35D3, MAP2, SCRN1, MRPL32, STX1B, CNNM1, LRRC75A, TCEA1, SCARA5, MN1, DENND2A, ZFAND1, GADD45GIP1, TRDMT1, KDM5A, SCARA3, STK17A, SEM1, ACE, THOC3, B3GNT5, ITPK1, HMCN1, KCNK6, PDE4D, MECOM, MTMR1, LETM2, NQO1, MAFB, AGO1, CLMN, PAQR8, ZNF627, ZNF354C, MCM10, ZBTB37, HLF, HMGCLL1, LRRCC1, BCL11B, NEFL, ABHD16A, ADAM9, SPATA18, HGF, RPL9, TRIP12, FBH1, IPO5, ERBB4, COQ10A, KCNN3, CA2, DYNLRB1, ARMCX3, ZNF525, TC2N, CTSH, ETS2, ZNF334, LYPLA1, PIP4P2, SOX6, TTC39B, PTGR3, UNC5C, DNASE1L1, APLF, PSAT1, NAB1, SLC26A2, FGFR3, B3GALT5, NDUFA10, ERI1, FBXL12, ARMCX5, PPIC, CORO1B, PLAAT3, PDGFA, SF3B1, TLX1, PSMG4, CEP15, BCL2L12, FES, TOB2, MMP2, PTRH2, PCMTD2, DDX42, GPR27, CALM1, HEXIM1, NADK2, SIX2, NBEAL1, PLEKHA1, POP5, DKC1, NCOA5, HLCS, MRNIP, TMEM145, CPEB4, MCMBP, SPON1, PLEKHM3, PHLDA3, SLC13A4, HGS, BICC1, GDI2, ZSWIM8, PTCD1, RPL7, CHCHD1, WNT7B, MEIOC, PAQR5, CYRIA, ST3GAL1, FRZB, CDHR3, COX7C, ZNF737, SLIT1, NRDE2, CSNK1D, LARGE1, TEP1, PNMA8A, ABHD3, ZNF24, CCDC17, HSPA12A, EFHD1, STK17B, FGD1, SLC16A4, ADCYAP1R1, BMP7, ZNF671, RAE1, CACNA1D, GZF1, TTC19, CEMIP2, PGCKA1, CAMKV, PTGIS, ELAVL2, IQCN, DMWD, ZC3H13, MLLT10, ALS2, PRICKLE2, LRRC37A, SCG3, CACNA2D2, SLC16A8, CGNL1, NID1, EGLN2, ZNF880, VSTM2B, ELOVL7, DOCK9, TK1, BABAM2, FGFR4, NEU3, JPT1, KHDRBS3, ZFHX4, SLC7A5, FTL, LAMTOR5, ATF5, COL19A1, STMN3, AACS, ZNF704, POLR2L, RPL19, MNMIP1, EPOP, NMNAT2, SMARCA1, PEAK1, POFUT4, EML1, TSHZ1, CYTH1, STARD9, RSU1, NFE2L2, CCNL2, TNFRSF10B, LHFPL6, RGL4, MTX3, RB1CC1, COX6C, KCNC1, FAM124A, BCL2L1, SBK1, FBXO8, SDK2, SFRP1, RAD23A, ZNF292, LRATD2, ARL16, EPCAM, XKR5, NAV1, DZIP1, ST6GALNAC5, AOX1, PPP3CB, C5orf24, SCRN3, PLXNB2, POFUT1, KSR2, PSMC2, PPP4R1, PTPN1, HYPK, MYL12B, SACK1D, HRK, ATG14, NHSL1, ZNF667, TMLHE, EFNB1, SPRED3, CHRD, RSPO4, G3BP2, ACVR1C, CENPV, LRRIQ1, BRCC3, SOX9, CSRNP3, PXDN, EPG5, MRPS7, TUBB6, CDHR1, CSPG5, LRP2, ASS1, ADAMTS8, SDHAF4, NECTIN1, TSPAN7, PHOSPHO2, GDF6, CSPG4, CDC16, ZNF502, BPNT2, PSMA7, AHCY, ZEB1, SLC25A30, FUBP1, CCDC25, ACSBG1, TDRP, NBDY, SPOCK2, OAZ1, FMN2, ROCK1, TBKBP1, NQO2, HOXD11, AMOT, NRCAM, SC5D, CTSO, COG3, ALG6, LOXL1, PLEKHB2, FN1, GNAS, MBD1, GPR12, SCN2B, MZF1, RUMY2, FAM78A, PPP1R3G, ATXN1, INSM1, RFXAP, FN3K, TRIM4, TTLL3, EPHA7, PUS7, CLSPN, JPH1, JMJD6, CFAP299, PRDX1, WDR73, DERL3, CMBL, SPSB2, LHFPL5, INA, SOX2, KATNAL2, EIF1, MATK, TCAF1, CUX2, EBF3, CHAMP1, TNRC6B, EPHB4, HLA-DOA, ZFYVE28, PSIP1, CTH, GCNT2, TUG1, CLU, TM2D2, ZNF407, ZNF385B, RETREG2, FNBP1L, PRR15, BTBD2, RIPK1, CKMT1B, PDAP1, CLK1, ENOX1, NUDCD3, ZSWIM2, CBL, SSR4, SEC22B, DNAJC9, UBL5, IRAK1BP1, ROR1, KCNS3, LINS1, PHLDA1, CAP2, SP6, DSC2, UQCRB, CTSB, GPALPP1, VBP1, KLHL14, FEM1C, BCR, SEMA6D, NCOA4, STAT2, RPS6KA2, CEP76, EGFL7, ALS2CL, DUSP4, TMEM259, C1RL, KXD1, NECAP2, WNT3A, LPIN1, SYNDIG1, GAS1, LRP6, ARL4C, PATZ1, TRANK1, PPP3CC, ALG5, DTX4, TGIF1, TADA2A, PTPN13, PLXND1, LIN7A, KCNJ12, SORCS2, ZNF142, CUL4B, NSUN4, DENND1B, FBXL17, FGFR1, CD164, SSPN, METAP1D, BLVRA, HOXA9, SRCAP, ZNF285, INSR, TRIM47, VEGFC, PARP12, TUSC2, ASH2L, UBQLN2, SMTNL2, SERTAD3, ARK2N, ZNF827, INPP5D, DDHD2, NR1D2, TRIM38, HIGD2A, RASGEF1B, SEPTIN3, ZIK1, CALM2, ATP1A3, WNT5B, ITGA8, RGPD8, BMP5, RUMY4, SYT14, MERTK, DYNC1I1, TSPAN33, CDCP1, RAB11FIP1, WWP1, HOXA13, GALNT16, NPTX2, TXNRD1, GTF2H2, SCN9A, PRDM8, TSG101, RPS6KA6, RIPK4, USP54, STAU1, ZFP82, UPF2, SYP, BPTF
Column: 41467_2018_4462_MOESM8_ESM.xlsx-3-Supplementary_Data_3_List_of_2687_genes_differentially_expressed_between_SETBP1-G870S_and_Empty_293_FLP-In_lines
Caption: the presence of 2687 differentially expressed genes (DEGs), 57% of which were downregulated and 4**3**  Supplementary Data 3

Paper: PMC5989213 (part 1 of 2)
